Paper: PMC10605387
Gene lists read by software from the paper's tables and supplementary files (Rummagene). Names were converted to human gene symbols, whatever the organism studied; row order is not kept.

Column: children-10-01684.nxml--Gene
Caption: **Table 2**  Genetic variants of the patients (n = 28)RSPH9DNAH5DNAI2RSPH4A/SPAG1SPEF2DNAAF3TP73DNAH11/DNAH9RSPH4ADNAAF5CCDC151/TP73DNAI1LRRC56
Genes (10): DNAAF5, DNAAF3, RSPH4A, TP73, SPEF2, DNAI2, DNAI1, RSPH9, LRRC56, DNAH5
